Paper: PMC4891198
Source: Rummagene, which extracts columns of genes from supplementary tables. Genes are given as human symbols even where the study used another organism, and not in the table's order.

Column: v1.xml-Table_1-RNA_Array_Fold_Change_Relative_to_Vehicle-Treated_Cellsa
Genes (25): HMOX1, HSP90B1, HYOU1, ZNF33A, DPF2, MT1X, PDIA3, ZFP69B, HSP90AA1, ZNF674, SLC30A2, PDIA4, SLC30A1, ZNF195, ZNF10, HSPA6, CTH, PDIA6, DNAJB1, ERO1A, ZMYM3, ERO1B, MT1F, DNAJA1, HSPH1
